Gene lists read by software from the paper's tables and supplementary files (Rummagene). Names were converted to human gene symbols, whatever the organism studied; row order is not kept.

Genes (1083): NR2F1, SPART, GTPBP4, SNAP25, SOS2, SERTAD3, PTPRG, NKX2-1, BUB1, DPEP1, UVRAG, KPNA4, ABCB4, MYC, RGS9, UCP2, SDK2, MIS18A, PMM2, EDA, SYNGAP1, LOXL2, TBCE, SYK, RHOA, RPS6KA3, RAC1, LRPPRC, KLC1, SNX32, POLG, SYN2, TAB1, ICAM1, SNX3, UFL1, PPP2R5B, CALR, P2RY1, NFS1, LZTS2, RCC1, GTPBP10, OGDHL, TRIM28, DNM1, SEC63, TPM3, AXIN2, AEBP1, GDAP2, NOS3, PCGF2, SIRT1, MAPK8IP3, COL6A2, DDX41, ITGB5, DYRK1B, RAB3GAP1, CHRNA9, RALB, FNDC3A, IFNA4, KLK6, KL, SLC12A2, NEFL, RBM25, MIDN, PLA2G1B, CDKN1B, DPCD, MBIP, DDX56, MTOR, FXN, AKT2, PSMC3, LIPK, ANXA2, PDE3B, SNAP47, AHI1, HES5, ENG, ACTG1, ZNF662, HLA-DRB5, GCK, HRAS, EPHA3, TRIB3, FAM13B, CHD4, PDCL2, KANSL1, MRS2, NDUFA6, KCNAB1, CDK16, TWIST1, PKM, ZNF143, CD84, INTS11, BAIAP2L2, PITX2, MRPL42, FMOD, IL31RA, BCL2L11, FEZ2, DPEP2, ALOX15B, PIK3CA, KRAS, CDC7, NDRG2, PLA2G3, SCN10A, GIGYF2, NRG1, MAGOHB, IFNA1, ILK, CCR7, C5AR1, ITGA2B, DEDD2, ATP6AP2, CHGA, SPPL2A, SPARC, ZNF335, PTGFR, DYNC1LI1, DLL1, DAP, KRTAP3-2, SNX4, RANBP2, DMPK, C4B, HCFC1, CLTCL1, BRD4, SRD5A1, PSMA6, AP5M1, PID1, PHF8, TOLLIP, LTB4R2, HCN4, PCDHGA12, TRIB1, IRF4, PLA2G6, TAMALIN, NUP85, OBP2B, DENND1A, SMURF2, OR2AG1, NF1, FMR1, CYP2B6, NLRC3, VGF, PKLR, HOXD13, CTSC, TBX5, GTPBP8, DGKE, TP63, SRP72, HNRNPA2B1, OR4C13, HJV, SUPT6H, UNC13B, PRKCH, SFRP2, AR, COL1A1, UBA52, SIRT4, RAB33B, NDUFS1, ADRA1A, COPB2, HMX1, PPP2CA, KIT, PCBP4, SMG7, CENPW, PRKAG3, SLC12A4, SPI1, BECN1, SLX1B, RAB31, TBPL1, ITGA4, PSMD9, WNT2, HTR6, DHX38, GATA1, PFDN5, CARHSP1, EPHA5, CAPRIN1, ECI2, FER, SDC4, PPP1R14B, HLA-DRB1, PPP1R9A, TRIM6, XDH, HOXB4, PTK2, STK3, MYSM1, CASP1, TESK2, PRKAA2, SERPINF1, LATS1, H3-3B, MAD2L2, CTSK, MYOCD, STRADB, RAB27A, FZD8, SMPD3, CACNA1S, TBC1D2, SLC26A7, CCL11, DSCAM, CDKN2D, GABRB3, CREB3L3, KIF3A, BLOC1S6, IQSEC1, ADCY5, CXCL12, ACKR3, PLEKHA4, ATIC, GUCY2F, UBE2D2, PLXND1, NDRG4, PLOD1, SLC6A5, SLC4A1, CATSPER3, DVL1, UBE3A, ADGRV1, NUP214, ENPP1, LMNA, SUCLG2, ZNF830, NCOA4, CEP76, IKBKB, FGF10, VAMP5, COMMD1, HIVEP3, SEMA4D, LARGE2, CXXC1, MRPS31, SDCCAG8, OR2M4, BPGM, TRAF2, RAD18, WNT7B, HSPA12A, GNG5, PAK2, CSF1R, FOXP1, PTPRM, CCL3L3, TATDN2, NADK, IFT122, PSMD5, SRF, SYT17, ZNF675, FCN1, PSME4, PDXP, KLHL4, RAB1A, MPZ, CYP26B1, SNAP23, KDF1, IRAG2, PPT1, FGD2, MTA1, PXN, LRP2, ADAM8, RAB40B, CCNB2, BMPR2, CLCNKB, MTIF3, CCL28, TNFSF4, SEMA4A, MTG2, BRCA1, CERS1, ERN1, XIAP, REC8, HDAC6, TMEM203, KCNB1, MTMR14, CCND1, MPV17L2, VMA12, NMT1, RYR2, SPRR2F, INSM1, LAMTOR1, UBR5, CDK1, PRKD2, RINL, SUCLG1, CEP57L1, COL11A1, SYP, TBX1, CD101, BSG, GM2A, GP5, CXCL10, LIN28A, MAPK4, RBM28, STT3B, PF4V1, OPRM1, RIPPLY2, SERPINB11, ANKFY1, RAB33A, SLC38A3, FAU, AP2B1, KLF4, PTAFR, FUOM, KCNS3, MAPK11, PTPRC, COPG1, OPRL1, ATF3, INTU, DENR, GBA1, SZT2, CARD16, NKAP, RASSF1, CIITA, ULBP1, ID2, ADAM9, AKT1, WNT3A, PXDN, AAAS, TFAP4, ZWILCH, TRAIP, CCM2L, TNF, CYP2S1, SRY, GSR, COL6A5, BCL2L1, TMOD4, HSD11B1L, NPHS2, NETO1, SMARCA4, GHRL, RNF4, CEP192, HAND1, CLEC6A, PAXBP1, ERBB4, MTTP, AK4, EPHA4, FGFR3, SHPRH, EPYC, KLHL22, PTPRN2, ITCH, ITPKB, OR4S2, IL2RB, CHRM1, ABL2, CREB1, RPL38, ESM1, KIF11, CBLB, CKM, H2AC6, GRHPR, TREM2, AP2A1, MTHFD1, DUSP10, SLC6A19, SEMA7A, LDLRAD4, COL6A3, ATP8A2, F2R, INHBB, ALOX15, DNM2, EFNB2, STK36, MIPEP, SLC6A3, RRAGC, CEP135, TCF7, MTPN, SYT16, PPP1CB, DYNAP, MDK, PDGFB, KNG1, DDX4, PRLHR, NDUFS7, LCMT1, CCNT2, CDC42, PPARG, TSEN15, PCSK9, CARD19, SLC36A3, CCK, PTPN22, SLA2, NNMT, COL1A2, BRAF, AFF3, ACRV1, THY1, SYTL4, EN1, WNT1, MSTN, DARS1, EPHB2, RPL27A, FDPS, ACSL6, LUC7L, HTR2B, TNFSF10, EREG, TMEM167B, TEKT5, POLG2, ARF1, MAOA, PIK3CB, CXCL13, PKD1L2, KLHL42, ARHGAP6, DNAJA3, RSPH9, PHACTR3, LGALS9, AAR2, TCF15, MRPL43, SPATA31A6, TRADD, SQLE, ZP4, SMARCE1, RASAL3, EMX1, PC, UBB, P2RX6, ACER2, GATD1, CLIC2, BLOC1S1, HMMR, HPX, H1-3, GAPDHS, EPS8, SLC1A6, SNX33, UBQLN1, WNK3, PYCARD, RAB6A, MPO, POU3F1, KIF3B, GFM2, PIM3, IL7R, CADPS, PRKAA1, HMGB1, S1PR2, RAB5C, KSR1, PLEKHO1, ATP5IF1, TEC, IFIT3, PRKD1, RUNX2, FGF16, PDPK1, PTGER3, RPS27A, ACTL6B, CEBPB, SSX2B, DDB1, WT1, VWC2L, NTSR1, MXI1, WNT5A, SH3D19, CRMP1, H2AC15, NEMF, DUSP9, WFDC5, DSTYK, UTP14C, H2BC15, ST6GALNAC1, IGF1, OR1L3, SLC1A5, TLR3, AKAP9, VEGFA, RASGRP1, NUP62, DGAT2, ERN2, CYBA, PSMB2, HGF, TNNI3, MT3, CAPZA1, CASQ2, ASIC2, CD74, SIPA1, UBE2Q2, LTF, MNAT1, NDNF, CBX5, BIN3, RMP64, SLC4A2, SELPLG, BOD1L1, NOTCH1, HMGB2, PDX1, CCL24, TMX1, ANXA5, PTPN11, MRC1, CHI3L1, EIF2AK4, AIMP2, RASA1, TSPY2, ISCU, DRD1, AKAP5, PIK3R2, LPO, FMN1, TAF2, MAP2K5, SNTG1, BST2, G6PD, SLC2A8, KAT2A, POFUT3, SIX2, NABP2, EFEMP1, GAPDH, RAB11FIP5, FZD3, AXL, PIP5K1B, PLCB1, NUP107, PIGH, ACP5, DIO3, MEF2C, CSPG4, MMP13, HNF4G, TERB2, ACSM2A, ATP2B1, FGFR2, NYX, RFX5, DPY30, NEK1, ABCD2, PFN1, COL25A1, DIRAS1, PALM, LIMK1, PTPRR, TG, KCNE2, NLRP6, CXCL17, AIRE, NKD2, ADAMTSL5, KLF15, HOXA3, ST3GAL3, GPER1, OBSL1, SLC9A1, NADK2, ATP2A2, SLC25A45, FASTKD5, IFNA5, SEMA3B, CPS1, FANCM, FBLN5, TLX1, SERINC1, AOC3, SMPDL3A, MALT1, SLC1A7, IL12B, SRSF11, KCNH3, DRD2, CCL5, CHPF2, CLCN6, CD4, PER1, RPS3, NCOR2, TFAM, CFI, ATP1B3, TRIM5, TLR6, HOXA9, IFI16, ADAR, PLXNC1, YWHAG, WASHC1, IMPA1, PURB, RASA4B, CRIPTO, GPR63, EXO1, EIF2D, PSMB11, UGT1A9, PPP5C, AKNA, GABRA1, SAP30, POLR3D, ASIC1, STYK1, PRNP, KLK8, SELP, DOP1B, ARRB2, IGF2, RNF144B, COBL, AHSG, RAPGEF6, FGF17, SACK1H, PSMA8, RNF111, NONO, FSCN2, KRT78, RIC8A, NUBP1, KCNS1, PRICKLE2, PLG, PELO, SKA3, NDUFC1, APOBEC1, ATP6V1G3, CCAR2, TNNT1, CXCL2, AJUBA, FHL3, NRN1L, SRP19, WBP2NL, SLC25A6, SGCZ, RXRG, ADRA1B, JPH2, TOR1A, DYDC1, MAEL, SBNO2, RAPH1, APOE, CRABP1, MVB12A, ATP6V1E2, COPS4, BTRC, ASF1A, TTLL1, PDPN, RORA, GGA2, ITGB3BP, PAFAH1B1, DYNC1I1, CLCN3, STXBP3, HEY2, IRAK4, MAPKAPK2, CSF2RB, PIK3CG, CPE, WASL, BICC1, CDKL5, SLC35B3, ITGA1, YY1, HNRNPU, RRM1, MLH1, DCT, SRR, FMN2, PLXNA3, GP9, GPAM, AGT, NMUR2, FNTA, ASPM, SLC16A8, FAM153A, EHD3, ANO6, MIEF1, CDK2, FCHO2, GLP1R, NAMPT, ADAM15, TRIM32, BIRC6, ALDH1L1, PIGW, ITGA6, DDX19B, NSMF, SKIC8, MAP1LC3B, PPARGC1A, USP22, DUSP14, PLA2G5, SEC16B, PTGS2, ESR1, RNF31, CALM3, PPP2R3A, TBC1D12, GNG12, NDFIP2, PAPSS2, RPL9, CD24, SLC27A5, AKR1C3, IL18R1, POSTN, MEN1, MED25, KCNK1, IL7, PTGDS, NLRP3, SLC6A1, FRMD6, FHL1, TPRA1, B3GALT6, SMAD7, ENDOG, PDE6C, MAP3K5, MYH10, EGR2, MAD1L1, TSG101, NEK2, MAVS, PPARGC1B, BDH2, LUC7L3, KPNB1, CLCNKA, POLR1E, UPF2, OSBPL8, YEATS2, TBC1D25, ANXA1, NLRC4, E2F7, TICAM2, NSD1, LMF1, PDSS1, NKAIN3, TGFBR1, THBD, SPHK1, LILRB1, FAF1, MTR, SPAG16, IDE, BMS1, BMP3, RAD21L1, LRGUK, ABCA12, JMY, APBB1, AMBRA1, BLM, H2BC17, TP73, CILP, LAMP2, NOS1, BMX, GBA2, KAT8, CCNB1, NPL, CDC37, NR1I2, MDM2, ID3, CASK, VTCN1, APP, PLK1, TINAG, FGF5, ADIPOR2, RPL23A, NF2, ATP6V1B1, RASGRF1, SULT1A2, GPLD1, ANKRD1, CNTFR, SLC26A3, PSMF1, HARS2, TRIM59, THBS4, TMC1, HLA-B, TSKU, PRKAG2, APCS, HRH3, OR5H6, KDM2B, SEMA3C, CLU, ZFYVE16, SLC12A1, KCNG1, NDUFC2-KCTD14, IFNLR1, AIM2, KCNIP4, UNC13D, UNC79, GRIP1, NLGN1, PRKACA, TAS1R2, TPSD1, H2AJ, CYGB, RBPJ, SLC25A34, RFC3, PGAM2, OMA1, C2CD4B, SPESP1, FCMR, NAT10, BUB1B, CDC6, MEMO1, EIF4E3, P2RX7, ENPP7, ZNF385A, STXBP6, GABRA5, TRPM4, ATRX, SLC26A6, SUPT4H1, FGF3, MCF2L, PICK1, TMED2, RDX, FGF7, CFTR, L3MBTL1, SMYD1, REG4, RGCC, DLG4, URI1, SEMA3G, XBP1, PIH1D1, SERPINE2, KDR, SSTR2, MTSS1, MUCL3, PPP1R16B, BARD1, WNK1, FKBP9, PRICKLE1, GH1, PFKFB2, ARHGEF12, FOXO6, HMG20A, ENOPH1, ACTN4, PAH, TMEFF2, NEFH, SERP1, SETD6, GH2, MB, PYDC1, PSMC4, CORO1A, SOX4, SVOP, RAB15, LEFTY1, ICOSLG, NOVA1, APBB1IP, ZC3H12A, FSTL4, SRGAP2, NADSYN1, TBR1, GSTP1, NNT, MIOX, TIMM10B, LRP1B, ZIC1, STAR, KEL, INSR, MYMK, TEKT2, HYOU1, NMB, CHN2, EGLN1, NKX2-8, DDX27, GBP6, FKBP1B, NPHS1, PPIF, DUSP22, PTPN1, SETMAR, ATG13, OTOF
Column: pone.0200003.s006.txt--Unnamed_137

Genes (1085): MATK, RBBP4, STXBP2, NARS1, OR7G3, MDFIC, QKI, RAB3A, SLC1A7, HS2ST1, PMAIP1, SNAI1, RPS6, TMBIM6, ADM2, SUCLA2, COX10, BAZ1A, PRKCA, RAP1B, TWIST1, GRID1, ZNF536, SLX4, MEOX2, PSRC1, LEO1, TYMS, PSME1, LANCL2, FGD3, H2AC16, MUC1, KCNK9, USP16, NDUFA11, TFEC, HNF4A, ST6GALNAC2, RAMP3, PGAM4, WDR36, KIF21A, TSKS, MTHFD1, GRB7, PPIP5K1, NUFIP2, PRPS1L1, FBXW4, MPP2, SLC18A2, WNT2, ATP6V1B1, MAP3K1, SEMA5B, IFI30, KMT2E, COL1A1, USP47, AK2, ATP5MC3, DGUOK, ARFGAP1, KIF17, TUBB1, SMG6, PLA2G4A, GSK3B, IRF8, CREB1, PTN, FASLG, INSR, VAX1, DDX54, PLA2G4F, ABCA1, KLRC4-KLRK1, SLIT2, AKAP9, CPS1, SKI, LMO4, PUS1, CD3E, IYD, SRCAP, NEK2, MYL6, UGT1A1, FLI1, HDAC1, PLOD3, HMX2, CTDP1, KATNA1, BPY2, FGFR2, BNIP3L, KCNH8, ICAM1, KCNN2, PNPLA2, CBLC, HPCA, RAD51, TNFRSF25, FUT4, NR4A1, KCNQ1, RIPK1, C8orf44-SGK3, PPP1CA, CATSPER4, CEBPB, CTNNA2, SCD5, LIMK1, CNOT1, BBOF1, EFNA5, DIAPH1, HAS2, COBL, NKX2-8, SOAT2, CDC42, SSTR4, H3C12, ITGB4, TNF, PAFAH1B1, CX3CL1, H3-4, MLXIPL, RAP2A, STXBP1, MINK1, GDAP2, ICAM2, OSM, NPNT, NOG, TFG, LTB, ABL1, NDUFB5, IDE, NRIP1, ISL1, ZMYND11, RPL13A, NOTCH2, RELA, INVS, PLCG2, TNKS2, RARG, NCK1, CDH1, CETN1, SLC6A9, NME6, AKR1B1, LATS1, SGCA, KPNA5, SUMO1, FERMT3, AURKC, DRD1, H2AB2, BCL6, POLR2H, KCNA5, KCNJ14, FIGN, ADAM9, THEMIS, CD14, PTTG1, TIPARP, DYNC1LI1, ICOSLG, UGCG, ATF4, S1PR2, FOXH1, NPY, TRPC4, GPR15LG, RAC1, RET, NUP58, ZMIZ1, TPST2, CD274, GPX1, EMC7, ARHGEF1, UROS, ALKBH2, ADRA1D, FYN, DTX1, BSG, MED26, OR2F2, PSMC5, CLOCK, FZD4, TLCD3B, CHKA, UBE3C, RPL37, IL1B, MLH3, SEC31B, CINP, KRTAP4-4, PAK2, MAPK15, GATC, TERF1, ABLIM3, SPRY1, BUB3, DKK1, DPYSL5, REEP4, TBX2, FOXO1, EP300, APOD, FADS1, TNFRSF17, CCL19, LMOD3, PRXL2B, FOS, TOMM40, MIA3, KLHL22, SYT15, AICDA, PSMD7, SRF, PIGC, AUP1, TP73, DPPA2, IL36RN, PCDHA8, RRM2, RUVBL1, AGBL5, VTI1A, DEFB104A, RP2, FAM162A, ACLY, GPR173, UBA52, ITGAV, MRPL4, ACVR1, BLOC1S1, PLA2G6, PIK3R4, SLC44A4, CCNT1, DDRGK1, WHRN, P2RX7, BBIP1, CASP8, POLE, NIPBL, FOXQ1, ADRA2A, CAND2, FYB1, SPON2, HSPH1, DCTN2, HSPA8, RHOT1, NRBP2, INTS13, TSHR, PRKAR2B, PDE6B, IGLL5, KCNB1, NAT10, ECD, WNT5B, MAZ, VPS16, KRT1, DEFB104B, CCL18, NDUFV3, TGFB2, FBLN7, SMAD3, NSUN2, RAB7A, FXN, LAGE3, CXCL12, SPCS1, ALDH9A1, C4BPA, CD36, STING1, PSEN1, HAP1, JPH2, GBA3, POC1B, ZNF3, TGFBR1, BNIP3, CDS1, TNFRSF4, ACVRL1, PTK7, DLL1, REC8, TRIB1, MMD2, ZNF385A, AGT, SLC12A6, CALM1, HMGB1, TNFAIP1, ANP32B, MSN, UVRAG, NIPAL4, NRG1, MAT2B, TMEM165, CLIC2, TNNI3, GNG4, CBX5, USP30, PAPSS1, RBBP6, BCL11A, SEMA3D, DUSP14, BIRC6, SST, IL13, H2BC12L, BAG4, ZCCHC9, BMP4, ZFYVE9, ELOVL3, BRPF1, TAS2R40, DMD, SLC25A12, TNFRSF13C, IMPACT, ZNF830, SYCP3, SMAD5, ARIH2, FBLL1, NONO, NOCT, DENND4C, SEZ6, PDCL3, POLR2D, ZBTB40, BAX, VPS28, METAP2, PSMA1, HPGD, RGCC, SRD5A2, TBC1D24, CSF3, ZDHHC22, XRCC5, TAL1, JUN, CEACAM5, HELB, CPNE1, BTRC, PTDSS1, NOL6, FBXO2, SLC44A2, APOH, STAM, LIN7C, TMEM131L, NOD2, LRAT, MSX1, MMP16, STK3, SHISA5, P2RY4, AXL, CASQ2, TOX2, SMAD2, PRKCQ, CYP4F12, BBS4, ITK, SLC10A4, FMR1, TARS3, TCF7L1, DAPK1, DMPK, GNAL, HFE, SYT1, HLX, IHH, UBQLN1, TOR1A, KEAP1, PLCG1, APP, IFNG, MEN1, IL23A, RANBP2, STK11, IFNGR1, CCL26, SELENON, TICAM1, PAX6, KERA, UNC45A, EMG1, HACL1, NRP1, KLRD1, KRTAP20-2, NCOA1, ASPA, DHX36, NCKAP1, XDH, PKHD1, MSTN, CRYAB, EZR, KCNG1, ITPKA, METTL3, FGF10, RASGRP2, OR4D6, DEFA1, POSTN, XBP1, FGR, ACVR1C, UTS2R, CALML6, GZMB, SMC2, PLA2G3, NDEL1, CIITA, RB1, NR0B1, MVB12A, MMP2, MYH7, CDC25A, IFT57, SOCS5, B2M, PTCH1, HERC5, INF2, CORO1A, FZR1, OSCP1, COL8A1, PHF8, SLC22A2, DRD4, TCHH, AZU1, H4C15, TMC7, AKR1D1, MCM9, SLC8A2, TAB3, ATP12A, NR1I3, UFL1, MIB1, TYRP1, ADCYAP1R1, CLDN17, CERS3, CHAF1B, IGF2, SCRIB, FGB, MMEL1, SMPD2, LEP, SPI1, IL10, MAL, FGA, CXCL8, TLE1, RRAS, IL5, NUP214, NEDD9, HSPB2, FURIN, PEX13, CTNNB1, PTPRD, PAF1, EIF2AK4, MMP13, SCN5A, WRN, RAB11FIP5, UPF3A, DMTN, IL18R1, TMPRSS2, CMTR1, FGD2, GCNT4, CDK7, PIAS3, MAPK13, CARMIL1, LUZP4, WNT7A, WDR75, UPF3B, CDT1, STK24, TTLL5, FTSJ1, ECI1, SLC24A5, DCAF6, CD40LG, CYBA, RPL3, HCRT, ROBO2, KCNH1, NOS1, AP3B1, CCNL2, ERCC6, VAV3, DUT, ADPRHL1, SMAD1, ZMAT5, RIN1, SEC24D, NCR1, ALX4, EXOSC1, CAMSAP1, MAPK1, CAV1, IL1A, OXTR, SLC12A9, CCNK, SPA17, TNFSF4, RPL24, SLC6A6, BLOC1S3, GOLM1, GSK3A, AAAS, CCL7, PRPF19, IVL, ABCA4, RASGRP3, FLOT2, TLR2, OR11H7, HTR2B, CEP63, HLA-F, BHLHE41, PRKAR1A, HMGA2, SLC7A3, BLZF1, NUP54, RPL34, RCC1, SLC35D2, SOD1, XPO1, NCBP2, JAG1, NR4A2, IL1R1, JAK2, NDFIP2, RHBDD1, NDUFB1, GNG7, ADRA1A, TAF1, NLRC4, DISP3, MMP9, PCSK5, PTPN5, CSNK1G3, NCOR2, ITGA3, SLC9A6, APEX2, NLGN3, ASPM, DLG1, DNM2, RPS11, ATM, PSME4, NDUFAF5, FSCN2, PALM2AKAP2, DDX3X, S100A9, OR2Y1, ERN1, GOT1, EGR1, RAC3, BRAT1, CREB3, UBL5, CDK1, CD300A, HTRA2, STAT1, CCN2, FCGR3B, RNF5, DVL1, PTPRA, NMB, TREM2, DSCAM, BMF, PPP2R1A, LHX9, GSX1, SEC24B, ABCC8, FAM3B, SKP2, CEP128, DCC, IL5RA, ZNF516, OR1L1, NDUFAF1, PTCD3, ERCC8, CSNK1D, CHEK1, BAIAP3, CDC40, GUCA1A, SYT7, CAV2, CDH11, NUP37, PPP2CB, OR2T7, BAZ1B, RRP8, IGF2BP1, IKBKB, CALM2, CHD7, ZKSCAN4, PRODH, TBPL2, TPH2, MYL4, RFC4, VDAC3, KRAS, MTHFD2L, PLK1, PENK, NLRP12, RAMP2, CH25H, STOX1, DICER1, PPP2R2B, ARCN1, SEMA3C, PC, ADCY1, PASK, SLC1A3, PSMD14, PTPRZ1, F2, CLASP1, APOB, FIS1, HTR7, PSMB1, DYRK1B, CRLF1, BRSK1, FCER1G, SREBF1, CETN2, KDM2B, HES2, KIF20B, HIPK1, NANOG, SELENOS, SLC26A6, HYAL1, GPHRA, AKAP1, CCL24, MAML1, SOD3, YARS2, GTPBP4, CEP295, CYP3A5, GRIN3B, FHIT, ERBB4, WASF1, ESRRA, IRAK1, GRIK2, SEMA4B, SH3BGRL3, FOSB, TMEM106B, ABL2, LDLR, SLC16A1, SNX5, SYT3, HAAO, MAP3K14, EPHA5, LRRTM1, SND1, MBP, SLC25A25, ATP8A1, CD27, SLC25A17, BECN1, CRK, KDM1B, SGK1, HIF1A, PIGM, USP38, ARFGEF2, FGFR3, MSH5, DLX5, RGL3, AGER, FXYD3, LOXL2, PMCH, MYD88, ARID3A, NOC2L, NR5A1, LCK, PRKACG, INPP5E, CLTC, H2AC19, AP1S2, APOA5, NUDT7, GABARAPL2, FBLN1, PTGS2, SULF1, VAMP2, CHIA, FAT3, SSH1, GRM3, TMF1, WWTR1, YWHAE, LIG4, ABCG2, NPHS2, CAP1, PRKACA, PGM2, FTCD, GABBR2, COP1, KCTD8, MACROH2A1, ESYT3, EDNRB, BRCA1, GLMP, EFNB2, ANLN, RAN, SIAH1, PARM1, BAP1, SRGN, NPPA, WNT9B, ROBO3, MTIF3, CHMP2A, VAV2, PDX1, PYDC1, PROS1, CDKN1A, TRPC1, SDS, CDON, CYB5A, ZC3HC1, TUBB2A, CNTN6, CTNNA3, MPO, JPH1, CCL20, NDUFB10, PTPN2, MEGF8, RPL10, DOCK8, TRIM62, TRPM7, CDK4, HTR1F, JHY, AMFR, CDC73, RPS3A, KL, PSMD8, TH, TXLNG, DDX20, RPS19, PXDN, TMUB1, BEND3, BAK1, CENPH, ASIC5, MYL3, H4C16, SDC4, PLAGL1, FEZ1, VEGFA, IL6, STRA6, GNB4, CD1A, BEX3, DEFB114, CADPS2, PSMB4, MRE11, CAV3, ITGAM, HNRNPD, CRYM, ITCH, EGF, SLC22A10, JAK3, ANXA4, APOA1, DDX25, LCMT1, TAPBP, POLR2L, SLC20A1, ARRB2, SPRY2, STXBP4, CDK6, HARS1, PIK3C3, CD55, MED1, KCNAB3, SOCS6, UBE2W, SMO, CDH13, SNRK, NDNF, PARP16, OR6B2, INS, H2AZ2, TEX11, COMT, SLC5A7, RAB24, COX4I1, RPS27A, SPTSSA, PAQR7, GYG1, SPINK9, GUCY2C, APOC3, NOTCH1, AP2B1, PTGER3, PAWR, RPL7A, RASAL1, FOXO4, GP9, HTR1B, ANXA3, TCTN1, HSPB1, RAB21, APOE, VEGFC, HYI, NFKBIL1, ATP6AP2, CTTN, DYNLRB1, LUZP1, CNTNAP2, CACFD1, CDK5R1, CATSPER2, RCC2, NKX2-1, RFLNB, CD74, UHMK1, ASB13, FDFT1, PRKAA1, KCNAB2, DAB2, POLR1E, PI4KB, GPC3, ZNF675, HPD, DMRT1, DUSP6, CA2, TRPV6, KMT5A, ITSN2, APC, DSTN, ISX, NUBP1, TOMM6, CILK1, PCP4, HRAS, STAMBP, GNAI3, DNAJA1, NLGN4X, STRA8, P2RX2, EIF4EBP2, APCS, NCOA3, GSDMD, CD80, WNT5A, RHO, CDKN1B, RAB40AL, GATM, PSMA6, PREX1, SPTAN1, GC, PLXNA3, DDAH1, DOCK4, PTPRT, KBTBD13, TRIP13, GABRA5, NPFF, SYK, AIFM1, GABRR2, PTEN, SCO1, L3MBTL3, VAV1, VWF, WEE2, ASB2, SERPINA3, PSMA4, GADD45B, H2AC25, XRCC6, PIM1, LHX1, PTK2, GAS1, ADCY4, TADA3, CYP1A1, WDR97, SLC3A1, TLR9, KIF3B, ITPKB, TTN, PPARA, SPIC, SPPL2B, RPL12, ATP5F1B, MAP3K8, ALDH1A1, PRDX4, ASIC2, TIMM13, ST6GALNAC5, H1-4, SLC12A5, GRIK4, TNFRSF6B
Column: pone.0200003.s006.txt--Unnamed_138

Genes (1064): DDX5, DGKZ, IPO5, KCNMB3, TAP1, GOLGA4, STX8, SRPRA, HLA-C, CYP51A1, WNT5B, TGFB3, MAPK9, CEP63, TPR, CCL26, CAPN1, POU5F1, HOOK1, ITCH, SERINC3, DAPK2, RAB8A, SGIP1, HTRA2, ITGA1, ABCA1, SORBS2, CER1, TBC1D25, SPPL3, B2M, BCAS3, VAV3, KCNC2, AGT, LBP, BCL6, IFRD1, IFNA2, AGMO, YBEY, H4C13, SLC16A3, CAPRIN2, TGFB1I1, ISOC1, PHB2, CDK1, CYP1B1, GDPD5, MAP1B, GAS2L2, BMP7, ZCCHC12, RILP, SPAG11B, ASH1L, ESRRA, CFLAR, PHLDA3, TOMM70, ITGA6, CENPQ, UBE2D1, UBE2Z, FAT1, PSMD2, KRTAP20-2, FOXP2, STIM2, RUVBL1, PIK3C2A, FGF12, SEMA3E, PGAP1, CCNL1, DLG4, PFKL, IFT52, GCM1, ADRA1A, SLC1A1, NRXN2, RNASE8, SLC22A4, JAK2, PIAS4, CXCL16, PDE2A, ARHGAP26, PROM1, H4C12, SLCO6A1, NFYB, PSRC1, GATA6, SLC6A1, SUFU, H4C9, CEP89, NCKAP1L, CDK5RAP2, CPQ, AP2A2, PROC, CFHR5, OR8U8, SRF, SMAD1, FXN, SPINK5, BMP10, MYH1, TAOK2, SLC25A1, PSG2, AUTS2, CAMK2B, KRT8, TICRR, NOS3, UBE2W, HIGD2A, SEC13, U2AF1, FZD8, SLC4A10, ULK2, NR3C2, SLN, FSHB, PCM1, TNP2, PTAFR, CALHM1, AFG3L2, SMAD2, TBCD, MYRF, TSSK6, TCEAL8, ACBD5, DLL1, ATP5PF, B4GALT1, ZC3H3, PLD2, TUBGCP5, PSMA2, MOGS, CBFA2T3, RPS8, ERG28, TNFSF10, KCNJ6, SDC3, EIF2B2, PRMT5, IL1RN, INMT, DUSP15, TAPT1, SMC3, BLOC1S6, UBE2N, DLG2, THBS1, CLEC4A, WNT7A, IL3, TRIAP1, ALAD, SLC17A7, NCR3, GHR, ENAH, SLAMF1, AKAP13, GDAP2, PRKCI, TOMM5, NPTN, EIF3G, WRNIP1, STMN3, RPS14, KIF3A, PSMB7, GSPT2, TCF25, CDC42BPA, NLRC4, SRPRB, CYP4A22, RXRA, MYO16, NSL1, EIF2B5, FOXF2, NF2, STBD1, INPPL1, ADRA1B, UBA52, GCNT2, PPM1A, MTOR, HCAR2, PALB2, YBX1, TWIST2, LYN, MMP25, SRSF3, IFNL1, RPS19, PIK3CA, PANK2, ST6GAL1, DMD, DHRS3, SGCE, MYO1D, SLC28A2, HLA-DRB5, TRIP4, TNFSF9, PLK2, CCDC8, SLC2A1, YARS1, ANXA5, OR1J2, ARFIP2, KATNB1, RIN1, LGALS1, ATP6V1F, HCN3, SMAD4, ATM, MAP3K20, KCNA1, ITGAM, GBA1, TRAPPC10, EBI3, RPL11, CCN6, C1QBP, MAP2K3, RNF182, IFNL2, CRHR2, CACNA1A, TUBA1A, SEH1L, MUC1, MAP2K1, PSMA4, PARP1, KHSRP, LAMP1, PCLO, OR5D18, PARK7, H2BC12, PPP1R26, DLX6, MYH6, STXBP4, LAMP2, SNCA, MACF1, PAN2, RPUSD4, GPSM2, RPL18A, PIK3R6, H2AC14, CASQ2, SHH, CCL15, NCKIPSD, CAB39, ZNF805, HTR3D, NRARP, MBIP, INO80, RAB23, CDC5L, MYRIP, C1GALT1C1, MYH9, KCNH2, PRELP, NRAS, RNF38, DNMT3A, HADHA, UBASH3B, MFN2, HIF1A, NT5C3A, MAP2K5, PSMB8, PRKAB2, SHC2, NEK6, PCDHGB3, IL23A, ZRSR2, GRIA3, LIME1, RRP8, FOXO1, ASIC4, PSMB4, MAPK7, FLT1, PSMD14, EDC3, GPR161, MS4A2, CAV1, NTF4, NSUN3, TGFB1, TBX20, WFDC5, FGF4, SMO, KIF1C, NELFCD, INPP5J, CD248, STK4, ZAP70, BIRC2, CACNA1E, GTF2A2, MAP3K14, BRCA2, ASF1A, ETS1, JAG1, ADRB1, TGFBR1, PICK1, SYCN, AP2A1, EAF2, LEP, STK36, MAPK8IP1, ECE1, POLE3, GREM1, KLRC4-KLRK1, GNG10, NOD2, BGLAP, MAPK1, PKD2L1, TENM2, PSAP, ATP6V0A4, SPINT4, SLC35A2, SPTA1, ANXA1, ANKRD1, CCL14, NUP93, MRPS26, A1BG, PIK3R1, INSL6, HUWE1, MTCL2, FANCI, RLIM, ARHGAP6, PIK3CD, MAST3, WDR1, RPS13, MED1, NR0B1, NHLRC1, PCSK9, ADAM8, ATG10, SNRPN, SSR1, TULP1, SERP1, ERBB4, PRPF8, TBC1D4, MTMR7, GP5, FGFR1, MIOX, KMT2E, MAPK10, YWHAZ, ARPC4, SREBF2, S100A3, ADAM17, TSC1, EDN1, EZR, SYT14, ING2, FECH, NDUFA12, LRRTM2, CD79B, GAS6, ORM1, DHRS2, ZC3H12A, PDE7B, NEIL2, CHI3L1, NUDT1, FH, NRG3, CHD8, HFE, TLR6, IGF2BP2, SOCS7, ABCB6, PLAG1, ASPM, SEMA7A, SLC17A6, CADM2, TBC1D9B, SRSF5, RFC5, SCRT2, ISLR, PSMB3, PRR5, NELL1, N4BP1, IER5L, CACNA2D4, TRIP13, NPY5R, NUMBL, PC, PABPN1, TCIRG1, CCL2, FZD1, EXT1, VEGFA, CBS, RSAD2, SEC31A, MAD2L2, SERPINA5, CPZ, RBBP8, DTNBP1, ATP1A4, HDAC2, TLR3, FCHO1, ARF1, WNT4, KIF21B, PDXK, RPL26L1, HOXB3, ZBTB1, RAB27B, TIMM44, GUCY1A1, ABCG2, SST, DRD1, RAP1A, CERS3, CLDN1, ADRB2, NPS, UNC13B, TNNC1, TNFAIP3, SMYD1, STX1B, KLF12, PPP1R10, SPTBN4, SIAH2, CAMK1D, UGT3A2, COL15A1, NAPA, HSD17B12, DNAJA1, MRPS11, NRP1, CYP4F3, PSMD8, MT1X, RELN, CHRNA9, CDC20B, HDAC11, ENOPH1, P4HA1, MED16, ZDHHC21, BRINP2, ABL1, FAP, AGPAT4, RECQL5, ITIH3, CACNA2D2, TSSK1B, GOLGA1, COL18A1, PPP1R9B, TAB2, WDR24, S100A7, CHPF2, CYB5A, C9orf72, CCR2, RHNO1, IL6, NPFF, CCL23, WNT8A, NUP205, NFKB1, GSK3B, XPO1, PSME4, BCLAF1, RIC8A, RBPJ, MCUB, PENK, DDX19A, RPL23A, H3-5, GTF2B, PSMC5, SPOCK1, AAAS, PIWIL2, CD27, TPPP3, ADIPOQ, DIAPH1, SERPINC1, MMP13, EFNB3, ASAP2, MSX1, SORBS3, PUS1, NPR1, PNPLA8, CNOT7, CTNNB1, DNA2, HSPA1A, PP2D1, MTTP, KLRK1, ATG4B, DOCK5, PPP1CA, MUSK, THBD, DYRK2, PUM2, CDK2, CALM1, PIP4P1, CDKN1C, TUBB6, SHOC2, ZDHHC18, UPF3A, CDK5R1, POLR2A, PSEN1, BAG5, CYBA, SLC9A8, MRPL57, SNX27, ELK3, ADSS1, LXN, HLA-B, ACVR1, APP, RPL41, ADORA1, PAX8, PXYLP1, PROK1, UBE2D2, IL1B, PPFIA1, LGALS3, ATP1A1, ANGPT1, PPT1, ACTN4, AR, RAB21, STC2, NADK2, CADM1, TLR4, ACSL1, GPI, FIS1, ITGB1BP1, EYS, ASB17, JTB, ITPKB, CLTC, KIFC3, SUSD4, SPTBN2, CDC37, CSF1, BCAS2, LRRK2, SNX9, H1-3, HEG1, NDUFAF5, ANGPTL3, CR1, CERS4, SELENOP, CUL2, LARP1B, CARMIL2, BRAP, TRPM1, BBC3, PPP3CB, SNX33, RORC, OR4D5, WEE2, TCF7L2, FGFR3, SH3RF1, WAS, CDC20, SLC29A1, CEBPB, ATP1B3, ADCY8, MAP2K4, COL1A1, NSMAF, BMP2, LMOD2, H4C11, MARCKS, BRAF, SLC5A9, STAT5B, VIL1, ATP6V0A2, CASK, HEY2, GHRHR, PEX14, FOXO4, ARHGAP40, RUBCN, EDN3, DCP1B, SLC6A5, DYRK1A, ALDH1A3, ITGA10, PDE6H, CDC6, KRAS, CHRNB2, C3AR1, STXBP1, DCTPP1, CRLF3, CENPE, PTK2B, FURIN, WNT11, GBP1, TEKT2, OR6B3, IL36RN, LRRC4B, CD200, SEMA5A, EN1, ING3, LSM6, C1QC, OTOF, CNTLN, DNAAF11, PSMD6, PHYH, MAOB, FLRT1, TIMP2, CCNB2, ALS2, FBXW11, REST, ZFAND5, IL10, ADRA2B, ATP6V0A1, DMRTC1, PAN3, CXCL10, CTNNA3, WHRN, BDNF, KCNK10, CREB3, PRKAA1, MAP3K12, PLXNB3, TLR5, SEMA3A, DEPDC1B, TRAF6, IRAK4, OXTR, CALM2, PRDM14, MXI1, SLC25A21, PCYT2, CLU, ITGB1, ID2, MKI67, AP3S1, HDC, OR4L1, FTCDNL1, ANK1, VSNL1, EML6, ITGB8, DDX3X, FLRT2, ATG4C, PRICKLE1, DRD4, FOXC2, ARHGAP4, VAMP3, OR4K15, SLC37A4, SORCS3, ACTN1, IGF2BP1, POM121, OR6S1, PFKM, KIF27, KATNBL1, CCL5, SPRY2, PDPN, ZFYVE26, B4GALT4, AIP, BBS12, GHRL, WIPF1, RAB11FIP4, TRAPPC6A, GPR21, TOP2A, SMURF2, WASHC5, SOCS5, BCAT1, IGFBP5, AXIN2, ATP8A1, TLR10, RND3, CCND1, KCND1, BMP6, BMI1, SERPINA1, PDGFA, RRAS, LCAT, FMR1, FGFR2, PCOLCE2, LY9, RAD51, YAP1, ZYX, RPS6KB1, NDUFB2, MRPL27, SYT12, CXCL8, IL4, CHRM3, CENPT, CCL4L2, TBXT, CEP57, SDCBP, STX4, NLGN1, KCNG4, HESX1, RPE65, PTEN, STK25, HCN4, RBX1, PTGER1, NR0B2, GJA1, WDR36, MTAP, RYR2, CHD5, RIMS3, CSF1R, NAB2, CAPRIN1, PELI1, DGAT2, SNRPD1, TLR7, FFAR2, FLG, GALNT11, SPP1, HSPA8, COL9A2, RPA2, RPL36A, SIRT2, GRIPAP1, STK11, TSPO, RHOQ, SPRY4, MRGPRD, STK3, FBLN1, PALM, LCE5A, POLR2E, RAB1B, SPNS3, ITPR3, ITGA8, MAPK8IP3, SLC38A2, AVP, SLC40A1, TRPA1, GABBR2, ACSM6, PRPF39, HNRNPK, CALM3, ANO7, AXL, PLCE1, TRIM71, PAK3, GRM6, CTCF, PIK3C3, ENTPD5, CALR, PRKCD, MGAT4B, AIM2, NME1, FGD6, E4F1, RAPGEF2, KDELR1, MEN1, PID1, RHBDD1, PDK3, ARNT2, MCRS1, YWHAB, SPOCK2, SOS2, GTF2H3, FGF2, CCNO, TP53, VPS37B, ZNF280D, VANGL2, PPP3CA, CDX2, SAE1, SNX4, EDC4, VAV2, DCTN5, PSMB10, CYP7B1, PTPN11, ATP6V1G1, NEK2, CYP26B1, WASF1, SHC1, CDK20, BCHE, CD3E, RASAL1, SLC2A14, SNX25, PML, NR5A1, ADCY5, F3, DYNLL2, LMAN2L, PSMC6, TAF11, PGK2, IFNA14, EGF, RNF128, UBC, RAC1, WASF2, IGF1R, PNKP, ENPP1, ECM1, RFK, ATP5IF1, IRX5, NUP85, AMIGO1, GSTM4, TERT, SON, ANAPC13, SNAP47, HBA1, VAMP2, PI4K2A, NDE1, EDEM2, FGF22, ASCL1, CCL11, MID1, C5AR1, IGLL5, ELOVL3, TDRD12, TRIB1, KPTN, TAX1BP1, TFRC, MED10, HOXA3, IFNK, RAB27A, SLC13A4, NDFIP1, FYN, BSG, CD28, FAF1, AK4, THY1, ZFPM1, ARHGEF28, CACNB1, TERF1, NPW, EP300, ERO1B, RNF103, FXYD3, FCER1G, LHX1, ACSM3, GABRB2, CSNK1D, TNFRSF4, AKR1B1, SLC6A15, CDY1, CCL1, DAB2IP, BCAN, RAF1, TXNDC8, ZNF639, DMBT1, RAPGEFL1, ZNF207, COPA, SOX8, TNNT2, LEF1, CLDN7, ZP1, SULF1, NUP210L, KNL1, CLTRN, SLC12A5, COQ9, RANGAP1, NT5E, NOG, PIK3CB, NIN, PRELID3A, TNFSF13B, NAGPA, APOBEC3B, TBX1, USP3, H3-3A, GCGR, ALOX12
Column: pone.0200003.s006.txt--Unnamed_139

Paper: PMC6049916 (part 50 of 145)
